Paper: PMC11150407 (part 9 of 37)
Gene lists read by software from the paper's tables and supplementary files (Rummagene). Names were converted to human gene symbols, whatever the organism studied; row order is not kept.

Column: 41467_2024_48953_MOESM6_ESM.xlsx-Table_S3-3-Unnamed_48
Genes (209): ACE, ADAM17, ADK, AGER, APOB, ARID1A, ATF6, BCL10, BCL2L1, BDNF, BIRC2, BSG, BTK, C1R, C5, CACNA1C, CACNA1D, CACNA1S, CAMP, CBL, CCL18, CCL5, CCNA2, CD274, CD36, CD38, CD40LG, CD55, CD63, CD8A, CDC42, CDCA3, CDH3, CDKN1A, CDKN1C, CDKN2B, CFB, CFTR, CHUK, CLTRN, CNOT9, CREB1, CREBBP, CTNNB1, CTSB, CXCR2, CYP11A1, DAPK1, DDAH1, DMD, DUSP1, EBAG9, ELK1, ERVW-1, ESR1, EZH2, FASLG, FGF2, FGFR2, FGFR3, FLT4, FNIP1, FOS, FOXA1, FYN, GAPDH, GATA3, GDF9, GMFB, GNAI1, GNAI3, GNAQ, GNAS, GRB2, GSTT1, GUCA1A, HDC, HGF, HIF1A, HLA-DRB3, HTR6, ICAM1, ICOS, IFI30, IFNA1, IFNB1, IGF1, IGF1R, IGF2, IKBKB, IKBKE, IKBKG, IL10, IL10RA, IL12A, IL12B, IL12RB2, IL13RA1, IL13RA2, IL18, IL1RN, IL23R, IL4, IL6R, IRS1, JAG1, JAK1, JAK2, JAK3, KCNN4, KCTD11, KIR2DS3, KL, KRAS, LCK, LPAR2, LPAR3, LTF, MALT1, MAP2K1, MAP2K2, MAP2K6, MAP2K7, MAP3K5, MAP3K7, MAP3K8, MAPK1, MAPK3, MAPK8, MAPK9, MCL1, MDM2, MMP7, MTOR, MUC16, MUC4, MUC5B, MYD88, MYH11, NCF2, NFKB1, NOTCH1, NPY, NR1H3, PDGFC, PDPK1, PIK3R1, PITX2, PLCB1, PLCG1, PLCG2, PPARG, PRAME, PRF1, PRKCA, PRKCD, PRKCE, PRKCQ, PRKCZ, PRKD1, PTEN, PTGES, PTGS2, PTK2, PTK2B, RAC1, RAC2, RAG1, RASGRP1, RGS7, RPS6KB1, RPS6KB2, S100A11, SHC1, SIGIRR, SIRT3, SKP2, SLC16A12, SMAD3, SMARCC2, SOD1, SRC, SRF, STAT1, STAT3, STAT5A, STAT6, TAB3, TBK1, THRA, TIGIT, TNFSF11, TNFSF12, TNFSF13B, TNS1, TRAF6, TSLP, TSPAN12, TYRP1, UBE2V1, USF2, USP9Y, VAMP3, VTN, XIAP, XRCC5, ZAP70, ZC3H12A, ZP3

Column: 41467_2024_48953_MOESM6_ESM.xlsx-Table_S3-3-Unnamed_49
Genes (206): ADIPOQ, APOBEC3F, APPL1, ARF6, ARID1B, ARX, ATP2A2, BCAP31, BCL10, BCL2L1, BDNF, BID, BIN1, BIRC5, C5AR1, CACNA1H, CALCA, CCL17, CCL3, CCR2, CCR3, CCR7, CD274, CD276, CD40LG, CD44, CD46, CD79B, CD99, CDC42, CDH1, CDK5R1, CDK5RAP1, CDKN1A, CFLAR, CFTR, COL2A1, CREB1, CREBBP, CRK, CSF1R, CTNNB1, CXCR2, CXCR3, CXCR4, CYP19A1, DAZL, EDNRA, EFNA1, ESR1, F2R, FASLG, FASN, FBXO32, FCER1A, FGF2, FGFR2, FGFR3, FLCN, FOS, FYN, GATA4, GCLC, GHRL, GMNN, GNA11, GNAI1, GNAQ, GP1BA, GPAT3, GRB2, GRB7, HACE1, HBEGF, HCK, HIF1A, HLA-DRB1, HMOX1, HOXD10, HPSE, HRAS, HTR2C, HTR4, ICAM1, IFNAR1, IFT20, IGF1, IGF1R, IGF2, IGFBP2, IKBKB, IKBKG, IL12RB1, IL12RB2, IL13, IL17F, IL17RC, IL21, IL27, IL2RB, IL6R, IRS2, ITGAL, ITGB1, ITGB2, JAG2, JAK1, JAK2, JAK3, KCNJ1, KCNJ11, KIR2DS4, KLRG1, LAMA2, LCK, LEPR, LPAR3, LPAR4, MALT1, MAP2K1, MAP2K2, MAP2K4, MAP2K6, MAP2K7, MAP3K14, MAPK1, MAPK3, MAPK8, MAPK9, MDM2, MET, MIF, MMP3, MYLK, MYSM1, NCK1, NCOA3, NDN, NFATC1, NFKB2, NFKBIA, NGFR, NKX3-1, NRF1, PAEP, PAQR3, PARD3, PARP1, PDE5A, PDGFB, PDGFC, PDPK1, PIK3R1, PLCG1, PMAIP1, PRF1, PRKAG2, PRKCA, PRKCB, PRKCE, PRKCQ, PRKD1, PTEN, PTGS2, PTK2, PTK2B, PXN, RAC1, RAG2, RASGRP1, RASGRP3, RBPJ, RHEB, RHOA, RLBP1, RPS6KB1, SLC16A3, SLC6A6, SMAD5, SMO, SNRNP200, SPARC, SRC, SRD5A1, STAT3, STAT4, STAT5A, STK11, SYK, TAB2, TAB3, TBK1, TCF3, TIRAP, TLR2, TNFSF10, TNFSF11, TNFSF14, TRAF6, TRPM7, USF1, VDR, VEGFA, VTN, XBP1, YBX1

Column: 41467_2024_48953_MOESM6_ESM.xlsx-Table_S3-3-Unnamed_50
Genes (204): ACE2, AGER, AKT1, APOE, APPL1, AR, ARID1B, AXIN1, BCL10, BCL2L1, BCL6, BECN1, BGN, BID, BIRC5, BMF, BRIP1, C1S, CARD11, CAT, CAV1, CBFA2T3, CBL, CCL5, CCNA2, CD274, CD40LG, CD44, CD79A, CDC14A, CDKN2A, CLEC5A, CLN3, CNGB1, CR2, CREB1, CREBBP, CSNK1A1, CTNNB1, CUL2, CUL3, CXCR1, DAXX, DDIT4, DMC1, EDN1, EFNA1, EIF2AK2, ELK4, ERBB2, ESR1, F2, F3, FASLG, FCAR, FCER1G, FGF2, FGF7, FGFR2, FGR, FLT3, FN1, GADD45B, GATA6, GNAI1, GNAI3, GNAS, GPAM, GRB2, GRIK2, GYS2, HDAC1, HDAC3, HGF, HIF1A, HPX, HRAS, HTR2A, ICAM1, IFI30, IFNAR2, IFNB1, IGF1, IGF1R, IGF2, IKBKE, IL12B, IL12RB1, IL13RA1, IL15, IL17A, IL1B, IL1RN, IL23R, IL2RA, IL33, ING4, INS, IRS2, ITGA1, ITGAL, ITGAM, JAK1, JAK2, JUN, KCNJ3, KIF3A, KIF3B, KIR3DL2, KRAS, LAMA4, LEPR, LGALS3, LGR6, LPAR1, LTF, LYN, MAF, MALT1, MAP2K1, MAP2K3, MAP2K6, MAP2K7, MAP3K14, MAP3K7, MAP3K8, MAPK1, MAPK3, MAPK9, MCRS1, MDM2, MET, MMP1, MRC1, MTOR, MYD88, NCF4, NOS1, NOS2, NOTCH1, NOTCH3, NOX4, NPPB, PDGFA, PDGFB, PDPK1, PDX1, PFKFB3, PIK3AP1, PIK3R1, PLAUR, PLCB1, PLCG1, PLCG2, PLG, PRKCA, PRKCB, PRKCQ, PRKCZ, PRNP, PTGIR, PTGS2, PTK2, PTK2B, RAC1, RAC2, RAG2, RASGRP1, RASSF1, RHOA, RPS6KB1, RPTOR, SIGIRR, SIRT1, SLC13A3, SLC16A4, SMAD2, SMAD7, SOX4, SOX9, SRC, SRD5A1, STAT3, STAT5A, TAB1, TAB2, TCF7, TFRC, TGM2, TLR2, TNFRSF10D, TNFSF10, TNFSF11, TNKS2, TNS1, TRAF2, TRAF6, TREX1, TRPM4, TXNIP, VAMP7, VCL, VTN, XRCC6

Column: 41467_2024_48953_MOESM6_ESM.xlsx-Table_S3-3-Unnamed_51
Genes (187): ADAM17, ADRB2, ANGPTL4, ANK2, APOBEC3G, ATP2A2, BCL10, BCL2, BCL2L1, BIRC5, BTK, C3, C5AR1, CACNA1C, CBL, CCL2, CCL20, CCR1, CCR2, CD79B, CDC42, CDKN1A, CEBPA, CFD, CLDN11, CLDN7, CREB1, CREBBP, CRK, CSF2RA, CTLA4, CTNNB1, CUL1, CX3CR1, CXCR4, CYP4V2, DGKI, DIAPH2, DIAPH3, DNMT1, EDNRA, ENO1, EP300, F2, FASLG, FGF1, FGF2, FGF4, FGF8, FH, FLI1, FOS, FSHR, FYN, GNA15, GRB2, GRIK3, GRIN2B, GRPR, HDAC4, HGF, HIF1A, HLA-A, HLA-DRB1, HRAS, HSPD1, ICAM1, ICAM2, ICOS, IFNA1, IFNB1, IGF1, IGF1R, IGFBP3, IKBKG, IL10, IL12A, IL12RB2, IL18, IL1B, IL27, IL2RB, IL3, IL33R, IL6R, IL7R, INS, IRS1, ITGA4, ITGAL, ITGB1, ITGB3, JAG2, JAK2, JUN, KIF3A, KIR3DS1, KPNB1, KRAS, LAIR1, LEPR, LINGO1, LIPE, LYN, MAP2K1, MAP2K2, MAP2K6, MAP2K7, MAP3K14, MAP3K8, MAPK1, MAPK3, MAPK8, MAPK9, MC1R, MCL1, MDM2, MET, MLH1, MMP1, MMP2, MTHFR, MTOR, MYD88, MYO9B, MYSM1, NCF2, NEK1, NFKB2, NGF, NOS2, NOS3, NOTCH1, NOTCH3, NPY, NR2E1, NR3C2, NTRK3, OLR1, OXTR, PCDH19, PDE5A, PDGFA, PDGFB, PDPK1, PLAU, PLCB3, PLCG1, PLCG2, POU2F2, PRKCD, PRKCE, PRKDC, PTEN, PTGS2, PTK2, PTN, RAC1, RASGRP1, RCAN1, RPS6KB1, RYR3, SERPINH1, SLC6A4, SMAD2, SOX2, SREBF1, STAT5A, STK11, TAB1, TBC1D7, TBX21, TCL1A, THRB, TIAM1, TNFRSF10C, TNFRSF8, TNFSF10, TNFSF11, TNFSF12, TNFSF13, TNFSF13B, TRAF2, TRAF5, TRAF6, WNT3A, XIAP

Column: 41467_2024_48953_MOESM6_ESM.xlsx-Table_S3-3-Unnamed_52
Genes (180): ACE2, ACKR3, ACTG1, AGER, AIFM1, APOB, APOE, ARID2, ATM, BCL10, BCL2L1, BIRC2, BTLA, C5, CACNB2, CARD11, CAST, CCL5, CCNB2, CCNB3, CCR1, CD14, CD40LG, CD44, CD58, CD79A, CDC42, CEBPA, CEBPB, CERKL, CFI, CREB1, CRK, CRP, CTNNB1, CXCR3, CXCR4, CXCR5, CYBB, DAXX, ECE1, EDN3, EIF4EBP1, EPOR, ETS1, F5, FGF2, FGF7, FSHB, FYN, GALNTL5, GATA4, GDF5, GIP, GIPC1, GNA11, GNA15, GNAI2, GNAQ, GRIN2A, HBEGF, HBP1, HDAC2, HGF, HIF1A, HLA-B, HLA-DRB1, HTR2B, ICAM1, ICAM2, ICOS, IGF1, IGF1R, IKBKB, IKBKE, IKBKG, IL10, IL12A, IL12RB1, IL13, IL1B, IL21, IL22, IL5RA, INS, IRS2, ITGAM, ITGAV, ITGB2, JAK1, JAK2, JAK3, KIT, KLF5, KRAS, LHB, LPAR3, LRPAP1, LTBR, MALT1, MAP2K1, MAP2K2, MAP2K3, MAP2K4, MAP2K6, MAP2K7, MAPK1, MAPK3, MAPK8, MAPK9, MBP, MED23, MFN2, MGMT, MMP2, MMP7, MTOR, NANOG, NCF4, NCOA1, NOTCH1, NOTCH2, NR3C1, NTRK1, PARP1, PAX5, PDE5A, PDGFB, PDK2, PDPK1, PICALM, PIK3AP1, PIK3R1, PLA2G4A, PLAU, PLCG1, PLCG2, POMC, PQBP1, PRF1, PROM1, PTGES, PTK2, RAB27A, RAB8A, RAC1, RAD51, RAMP1, RASGRP1, RASSF2, RHO, RHOA, S100B, SELPLG, SFN, SIRT1, SLC2A1, SLC6A4, SMAD5, SOD1, SOX2, SPP1, SRC, STAT1, STAT3, STAT5A, SYK, TAB1, TCF4, THRA, TIAM1, TJP1, TLR1, TNFRSF10B, TNFSF10, TNFSF11, TNS1, TRAF6, VEGFA, ZAP70

Column: 41467_2024_48953_MOESM6_ESM.xlsx-Table_S3-3-Unnamed_53
Genes (174): ACE, ADCYAP1, ADRA1D, AGER, APAF1, APOB, APOE, AR, ARL3, ATP2A2, ATP2A3, BCL10, BCL2L1, BID, BIRC3, BIRC5, C5AR1, CAMP, CARD11, CCL2, CCL22, CCR2, CCR5, CD14, CDC42, CDK1, CDKN2A, CEBPB, CLDN14, CREB1, CRP, CSF2RA, CTNNB1, CXCR2, CYP2C19, DAAM1, DAPK1, DMD, EDN1, EDNRA, EDNRB, FGF2, FGFR1, FST, FYN, GAPDH, GATA3, GATA4, GH1, GNA11, GNA15, GNAI1, GRB2, HAVCR2, HBEGF, HIF1A, HLA-A, HSP90AA1, HTR4, IBSP, ICAM2, IGF1, IGF1R, IGF2, IKBKB, IKBKE, IKBKG, IL12A, IL12B, IL13RA2, IL17A, IL17F, IL17RB, IL18, IL1A, IL1RN, IL21, IL27, IL2RA, IL6, IL6R, INPP5D, INS, IRS1, IRS2, ITGAL, ITPR1, JAK1, JAK2, JUN, KIFAP3, KMT2A, KRAS, LAMTOR1, LARS2, LCK, LGALS3, LPAR1, LRAT, LTA, MALT1, MAP2K2, MAP2K3, MAP2K6, MAP2K7, MAP3K14, MAPK1, MAPK3, MAPK8, MAPK9, MAX, MDM2, MIF, MLH1, MLLT10, MTOR, MYD88, NCK1, NOS2, NOTCH1, NR0B2, NR1H3, NRGN, OCLN, P2RX7, PDGFA, PDGFC, PDPK1, PIK3R1, PLA2G2A, PLAT, PLCB1, PLCG1, PPM1D, PPP3R1, PROC, PTCH2, PTEN, PTK2, PTK2B, PXN, RAC1, RAG1, RASGRP3, RASSF3, RPS6KB2, SDC1, SKP2, SLC2A3, SMAD4, SMAD7, SREBF2, STAT3, STAT5A, STK11, SYK, SYNJ2, TACR1, TBK1, TCF3, TCF4, TGM2, TLR9, TNFRSF10A, TNFRSF1A, TNFSF10, TNFSF13B, TRAF6, TRPC3, TTN, VEGFC, WAS, WASL, YBX2

Column: 41467_2024_48953_MOESM6_ESM.xlsx-Table_S3-3-Unnamed_54
Genes (182): A2M, ABCC3, ABL1, ACE, ACTC1, ANK2, APAF1, AR, ARRB2, ATP2A2, BARD1, BBC3, BCL10, BCL2L1, BIRC5, BRAF, BTLA, C1QA, C1QTNF6, CCL19, CCL20, CCL23, CCNA1, CCNB2, CCNE1, CCR2, CCR3, CCR5, CD14, CD1D, CD28, CD59, CDKN1B, CDKN2A, CFH, CREB1, CSNK1A1, CTTN, CYBB, DAZ1, DCT, DCUN1D1, EDN1, EDNRA, EP300, EZH2, EZR, FABP4, FASLG, FGF18, FGF2, FGFR2, FLOT1, FLT1, FLT3, FN1, FOXM1, FYN, GATA3, GCLM, GH1, GIPC3, GLIS3, GNA11, GNAI1, GNAQ, GRB2, GRIN2B, GRPR, GUCA2B, HBEGF, HGF, HIF1A, HMOX1, ICAM1, ICOS, IGF1, IGF1R, IKBKB, IKBKE, IKBKG, IL18RAP, IL1B, IL21, IL22, IL23R, IL25, IL36A, IL5RA, IL6R, IL7R, INHBA, INPP5D, IRS1, IRS2, ITGAL, ITGB3, JAK1, JAK2, JAK3, KCNJ3, KIT, KLRK1, KRAS, LGALS9, LTA, LTB, LYN, MALT1, MAP2K1, MAP2K2, MAP2K7, MAP3K14, MAPK1, MAPK3, MAPK8, MAPK9, MDM2, MET, MMP2, MMP3, MS4A1, MSRA, MTOR, MYD88, NFKBIA, NOS2, NOS3, NOTCH3, NR3C1, OPRL1, PALS1, PARP2, PAX5, PCDH15, PDE6B, PDGFB, PDGFD, PFKFB3, PGAM1, PIK3R1, PIM1, PIN1, PLAUR, PLCG1, PLG, PPARG, PRG4, PRKCB, PRKCQ, PTEN, PTGFR, PTGS2, PTK2B, PYY, RAC1, RET, SMAD1, SMPD2, SRC, STAT1, STAT3, STAT5A, SYK, TAB1, TBK1, TCF4, TH, TLR2, TNFSF10, TNFSF11, TNNT2, TRAF2, TRAF6, TTN, VCL, VEGFA, VEGFC, VNN1, XIAP, YBX1, ZFPM1

Column: 41467_2024_48953_MOESM6_ESM.xlsx-Table_S3-3-Unnamed_55
Genes (164): ACE, ACTC1, ACTL6A, ADAMTS5, ADRA1B, APAF1, APOC1, AVPR2, AXIN2, BCL10, BCL2L1, BID, CABP4, CASP8, CBL, CCL2, CCNB1, CD14, CD44, CD48, CD79B, CDKN1A, CDKN1B, CDKN2B, CEBPB, CFLAR, CLCN7, CREB1, CRH, CSNK1A1, CTNNB1, CTSB, DAPK1, EDNRB, ENO1, F2, FBXO32, FCGR1A, FGF2, FOS, FSCN1, FYN, GAB1, GH1, GNA15, GNAI2, GNAQ, GNAS, GRB2, GRPR, GUCA2A, HBEGF, HIF1A, HLA-DQA1, HLA-G, HRAS, HTR1F, HTRA1, ICAM1, IFNGR1, IGF1, IGF1R, IKBKB, IKBKG, IL10, IL11, IL13, IL17F, IL18, IL1B, IL2, IL21, IL2RB, IL33, IL33R, IL5RA, IL6, IL6R, ING1, IRS1, IRS2, ITGB1, JAK1, JAK2, JAK3, JUN, KIT, KLRK1, KRAS, LAIR1, LAMTOR3, LATS2, LEPR, MALT1, MAP2K1, MAP2K6, MAP2K7, MAP3K14, MAPK1, MAPK3, MAPK8, MAPK9, MAPT, MDM2, MEN1, MIP, MRC1, MST1, NFKB1, NGF, NOTCH1, NPPA, OGG1, PDE6A, PDGFA, PDPK1, PGM3, PIK3R1, PLAUR, PLCB1, PLCG1, PLCG2, PLN, PRKCA, PRKCZ, PSEN1, PTGER1, PTGS2, PXT1, RAC1, RAG2, RASGRP3, RASSF6, REEP6, RHOA, SELP, SGSM3, SLC6A6, SMAD4, SMAD6, SMO, SMPD1, SNAI2, SOS1, SOX1, SOX9, SRC, STAT1, STAT3, STAT5A, TCF3, TLR7, TLR9, TNFRSF13C, TNFSF10, TNFSF11, TNFSF12, TRAF6, TRPM2, VEGFA, VEGFC, WAS, WFS1, XIAP

Column: 41467_2024_48953_MOESM6_ESM.xlsx-Table_S3-3-Unnamed_56
Genes (170): ACE, ACLY, ACTL6B, ADIPOQ, ADRA1A, ANXA1, APAF1, ATP2A1, ATRX, AXIN1, BCL2L1, BGLAP, BIRC3, BRAF, BTK, C3, CALB1, CALCRL, CAT, CCNA2, CD226, CD40, CD40LG, CD44, CD79A, CD79B, CDC42, CDK5, CDK6, CDKN1A, CFLAR, CLCA1, CLSPN, CMKLR1, COL2A1, COL4A6, CRK, CSF2RA, CSNK1A1, CTNNB1, CXCR2, CXCR4, CYP19A1, CYP2C19, DDC, DDX1, DLEU7, DSP, EDN1, EDN3, EIF4EBP1, ELP1, EP300, EPHX1, ESR1, FGFR1, FLT1, FN1, FOS, FOSL2, FURIN, FYN, GAB1, GH1, GJA4, GMCL1, GNA14, GNAQ, GNAS, GRB2, GRM3, HBEGF, HDAC2, HLA-A, HMOX1, HOXB13, HPSE, HRAS, HTR7, HTRA1, ICAM1, ICAM2, IFNGR1, IKBKB, IKBKE, IL12A, IL12B, IL13, IL23R, IL2RA, IL7, INS, ITGB3, JAK1, JAK2, JAK3, JUN, KCNJ11, KCNQ1, KRAS, LCK, LGALS3, MALT1, MAP2K1, MAP2K6, MAP2K7, MAPK1, MAPK3, MAPK8, MAPK9, MDM2, MDM4, MET, MMP1, MMP12, MMP7, MUC16, MYLK, NAMPT, NFIA, NGB, NKX3-1, NOXA1, NPLOC4, NPPB, NR2E3, NRG1, P2RX4, PDGFC, PDPK1, PIK3CG, PIK3R1, PLA2G6, PLAU, PLCG1, PLCG2, PLN, PPARG, PPP2CA, PRG2, PRKCQ, PROM1, PTEN, PXN, RAC1, RAC2, RORC, RPS6KB1, SLC2A1, SLC2A4, SLC8A1, SNAI2, SOX21, SRC, STAT5A, SUFU, TCAP, TCF4, TFF3, TLR2, TLR6, TNFRSF13B, TNFRSF1A, TNFRSF1B, TNFSF12, TRAF2, TRAF6, TTR, TWIST1, VAV1

Column: 41467_2024_48953_MOESM6_ESM.xlsx-Table_S3-3-Unnamed_57
Genes (169): A2M, ABO, ACE2, ADAMTS1, ADORA2A, AGER, AGTRAP, APAF1, AXIN1, BARD1, BCL10, BCL2L1, BIRC7, BRAF, BTK, C3, CASQ2, CCL19, CCL5, CD14, CD40LG, CD47, CD55, CD79A, CDC42, CDKN1A, CDKN1B, CLEC2D, COL4A3, CSF2RB, CST3, CTNNA1, CTNNB1, CUL3, CXCR1, CXCR3, CXCR5, CYLD, CYP17A1, EFNA1, ELK1, ENO2, FASLG, FCGR1A, FGF1, FGF2, FOS, FYN, GFAP, GFPT1, GLI1, GNA11, GNA15, GNAS, GRB2, GRB7, GRIN2A, GRPR, HBEGF, HRAS, IDH3B, IFNA1, IFNGR2, IGF1R, IKBKB, IKBKG, IKZF1, IL10, IL12A, IL16, IL1A, IL1B, IL33, IL36RN, IRS1, ITPR1, JAK1, JAK2, JUN, KRAS, LGALS3, LIF, LPAR2, LPIN1, MALT1, MAP2K1, MAP2K6, MAP2K7, MAP3K14, MAPK1, MAPK3, MAPK8, MAPK9, MBL2, MDM2, MEN1, MET, MMP1, MMP14, MSI1, MTOR, NCOA3, NEK2, NFKBIA, NME1, NOS2, NOS3, NOTCH3, NOX4, NRG1, OFD1, PALB2, PARD3, PARP1, PAX5, PDGFC, PDPK1, PIK3CA, PLCG1, PLCG2, PLG, POMC, PPARG, PRL, PROC, PTEN, PTGER1, PTHLH, PTK2B, PXN, RAC1, RAD52, RASGRP1, RBPJ, RPS6KB1, SCN9A, SFTPA1, SHC1, SKP1, SLC2A3, SLC6A4, SMAD9, SNAI2, SRC, SRD5A1, STAT1, STAT3, STAT5A, TAB1, TCF12, TCF4, TDRD7, TLR4, TNFRSF10B, TNFSF11, TNFSF13, TNFSF13B, TNS1, TP73, TRAF2, TRAF3IP2, TRAF6, TWIST1, TYRO3, UCHL1, VCL, VEGFC, XIAP, ZP3

Column: 41467_2024_48953_MOESM6_ESM.xlsx-Table_S3-3-Unnamed_58
Genes (158): ACLY, AGER, ALDH1A1, APAF1, ARF6, ASPN, ATM, AXIN2, BCL11A, BCL2L1, BIRC5, C1R, CACNA1F, CALCA, CANX, CCL3, CD14, CD40LG, CD79B, CD8A, CDK4, CFTR, COL2A1, CREB1, CRYAB, CSF2RA, CUL2, CXCR2, CXCR4, CXCR6, CYP19A1, CYP26B1, CYP2C19, ECE1, EIF4EBP1, EIF4EBP2, ELK1, ESAM, FASLG, FFAR1, FGF2, FLT4, FN1, FOS, FYN, GAB1, GALR2, GATA3, GNA11, GNA12, GNAQ, GRB2, HBEGF, HGF, HIF1A, HRH2, HSD17B10, ICAM1, ICOSLG, IFNB1, IFNGR1, IFNGR2, IGF1, IGF1R, IGF2, IKBKG, IL12A, IL12B, IL15, IL18, IL22, IL27, IL32, IL4, IL6, IL6R, IL7R, INHA, INPP5D, ITGAX, JAK1, JAK2, JAK3, JUN, JUNB, KRAS, LAMTOR2, LPAR3, LTBP1, MALT1, MAP2K7, MAP3K14, MAPK1, MAPK3, MAPK9, MDM2, MEN1, MET, MMP2, MMP9, MSTN, MTHFR, MYBPC3, MYD88, NFATC1, NGF, NOS2, NOTCH1, NPPB, NPPC, NR3C1, PARP1, PCSK9, PDE5A, PDGFB, PDPK1, PKM, PLCB1, PLCG1, PLCG2, PLN, PPARG, PRKDC, PRPH2, PTCH1, PTEN, PXN, RAC1, RHEB, RHOA, RNASE3, RORC, SCN11A, SFN, SMAD1, SMURF2, SNAI1, SOD2, SOST, SOX17, SP1, SPARC, SRC, STAT5A, TDO2, THBD, TLR2, TLR3, TNFAIP3, TNFRSF10A, TNFRSF21, TNFSF11, TNS1, TPO, TYR, VEGFA, VEGFC, VEGFD

Column: 41467_2024_48953_MOESM6_ESM.xlsx-Table_S3-3-Unnamed_59
Genes (148): ABCC8, ADA, AGER, ARID1A, AXIN1, BCL10, BCL6, BDNF, BECN1, BIRC5, BMP2, BRAF, BRSK1, BTLA, CALB2, CASP9, CBL, CCHCR1, CCL1, CCL17, CD180, CD19, CD44, CD79A, CDKN1B, CEBPA, CNR1, COL4A2, CORO1A, CTNNB1, CTSB, CXCR1, CXCR2, CXCR5, EDNRA, ENO1, F2RL1, FABP4, FGFR2, FN1, FOS, FYN, GALR1, GATA1, GLI1, GLI3, GNA13, GNRH1, GRB2, HIF1A, HLA-C, HRAS, ICAM1, IFNB1, IFNGR2, IGF1R, IKBKB, IKBKG, IL12B, IL1B, IL21, IL6, IL6R, INPP5D, IRS1, ITGA4, JAK1, JAK2, JAK3, JUN, KIT, KRAS, LATS1, LATS2, LIMK1, MALT1, MAP2K6, MAP2K7, MAP3K14, MAPK1, MAPK3, MAPK8, MMP3, MMP9, MNDA, MPC1, MYBL2, MYD88, NCK1, NFATC3, NKX3-1, NOS2, NPPA, NRG1, OAZ3, P2RY6, P4HB, PARD3, PDGFA, PDGFB, PDLIM7, PDPK1, PDX1, PHOX2B, PIK3R1, PLCB1, PLCG1, POMGNT1, PRKCQ, PRKDC, PTGER2, PTGS2, PTK2B, RAC1, RAG1, RASSF1, REN, RIMS1, RNASE2, RPS6KB1, SERPINA3, SERPINC1, SETX, SKP2, SMARCD1, SMURF1, SNAI1, SPIB, SRC, STAT3, STAT4, STAT5A, STMN1, TCF4, TGFBR2, TGM2, TLR4, TMPO, TNFSF10, TRAF1, TRAF2, TRIP10, TYRP1, URGCP, VAV1, VCL, VEGFA, VEGFC

Column: 41467_2024_48953_MOESM6_ESM.xlsx-Table_S3-3-Unnamed_60
Genes (151): ACIN1, ALB, AMHR2, ANPEP, AXIN1, BCL2, BCL2L1, BDNF, BICC1, C1S, C5AR1, CALCR, CASP10, CASP6, CCL15, CCL2, CCL20, CCNA1, CCR2, CD14, CD1D, CD40, CD44, CDH23, CDK2, CDKN1B, CDT1, CEBPB, CSF1R, CTNNB1, CXCR4, CYP27B1, DDC, DDIT3, EP300, FAF1, FCGR1A, FGF5, FGF6, FLT1, FN1, FOSB, FOSL1, FYN, GAB1, GATA2, GDNF, GFAP, GLI2, GLUL, GNA13, GNAI2, H6PD, HBEGF, HMGA1, HRH1, HTR1D, ICOSLG, IGF1, IGF1R, IGF2, IKBKB, IKBKE, IL10, IL11, IL12A, IL1B, IL23R, IL33R, IL4, IL5, IL6, IL6R, IL7R, IPO5, ITGA3, ITGB1, JAK1, JAK2, JAK3, JUN, KCNIP3, KRAS, LATS1, LDHC, LEPR, LGALS1, LTF, LYN, MALT1, MAP2K6, MAPK1, MAPK3, MAPK8, MAPK9, MATN1, MDM2, MTOR, NCOA2, NFE2L2, NFKBIA, NODAL, NOTCH1, NPY, PDGFA, PDK1, PDX1, PFKM, PGR, PLCB1, PLCG1, PPARD, PPP2CB, PTEN, PTGER3, PXN, RAC1, RBPJ, RET, RHOC, RYR2, SCARB1, SGCG, SLC26A3, SLC2A4, SMARCD2, SMO, SPHK1, SPI1, SRD5A1, STAT3, STAT4, SUFU, TCF4, TCL1A, TDO2, THBD, TIAM1, TIRAP, TLR4, TNFRSF1A, TNFSF10, TNFSF14, TNNI3, TRAF6, TSLP, VEGFA, VEGFC, WAS, WRN, XIAP

Column: 41467_2024_48953_MOESM6_ESM.xlsx-Table_S3-3-Unnamed_61
Genes (142): ALDH3A1, APOE, ARID1A, BCL2, BIRC2, BMP7, C3, C5AR1, CALHM1, CAMK2A, CASP3, CAV1, CBL, CCL11, CCL14, CCL7, CCNB1, CCR2, CD151, CD19, CD40, CD40LG, CD59, CDC42, CDK6, CDKN1A, COX15, CRH, CXCR4, DHX16, EDIL3, EDN1, EDNRA, EDNRB, ESR1, FADD, FASN, FBN3, FGF7, FOXA2, FOXM1, FYN, GAS2, GNRH1, GRB2, HBEGF, HDAC1, HDC, HIF1A, HMGCR, HRH4, HTR1E, IFNG, IGF1, IGF2, IKBKB, IKBKG, IL12B, IL13, IL18RAP, IL2, IL27, IL6, IL6R, IL7, INS, IRS1, ITGA4, ITGB2, ITGB3, JAK1, JAK3, JUN, KCNC1, KLF6, KLRC2, KRAS, LGALS1, LGALS3, LHB, LIF, LMX1B, LOX, LRIG1, MAF, MAP2K6, MAP2K7, MAPK1, MAPK3, MAPK9, MDM2, MIF, MYOCD, NCOA3, NFKBIA, NOS1, NOTCH1, NOTCH3, NR1I3, NRG1, OGA, PAX2, PDGFC, PDK3, PIAS3, PLAU, PLCB1, POLDIP3, PPARG, PRF1, PTEN, PTGS2, PTK2B, PTPN11, PTPRD, RAC1, RAC2, RASGRP2, RASSF1, SGCD, SIRT1, SMAD9, SMARCD1, SOX4, SRC, STAT4, STAT5A, TDO2, TFDP1, TGFBR1, TLR2, TLR4, TNFRSF13B, TNFRSF4, TNFSF10, TNFSF13B, TRAF2, TRAF6, TXN, UGT8, VEGFD, ZAP70

Column: 41467_2024_48953_MOESM6_ESM.xlsx-Table_S3-3-Unnamed_62
Genes (133): ADM, AIRE, APAF1, APOE, ARID1B, ATM, AXIN1, BCL10, BCL2L1, BDNF, BIRC3, BIRC5, BMP7, BRAF, CAV1, CCL2, CCNB2, CCR1, CD19, CD274, CD44, CD58, CDC7, CDKN1A, COL4A4, CREB1, CRP, CSF1R, CTNNB1, CXCR4, CYLD, DNTT, EFEMP1, EIF4EBP1, EZH2, F2, FASLG, FGF8, FOXC1, FYN, GAB1, GATA6, GDNF, GJA1, GLI1, GNA11, GNAI1, GRB2, GSK3B, HDC, HIF1A, HLA-DQB1, HMGA2, HMOX1, HRAS, HRH3, HSPD1, HTR1B, ICAM1, IGF1R, IGF2, IL10, IL25, IL4, IL6, IL6R, IRF4, IRS2, JAK1, JAK2, JAK3, KAT5, LGALS2, LGALS3, LRAT, MAF, MAP2K6, MAP2K7, MAPK1, MAPK3, MAPK8, MAPK9, MDM2, MLXIPL, MMP7, MTOR, MYD88, NANOS2, NFE2L2, NOS2, NOTCH4, NPPA, PIK3CA, PIK3R1, PIP5K1C, PLCG1, PLCG2, PLG, PPARG, PRKCA, PRKCZ, PSPH, PTGER2, PTGER4, PTGES, RAC1, RAG2, REL, RIPK2, RYR3, SCN1A, SDC1, SIRT1, SLC2A1, SMARCD2, SMARCD3, SOX9, SRC, SRF, STAT5A, TAL1, TH, TIAM1, TNFRSF14, TNS1, TSHB, TUBB, TXNIP, VCL, VDAC1, VEGFA, WIPF1, XPO1

Column: 41467_2024_48953_MOESM6_ESM.xlsx-Table_S3-3-Unnamed_63
Genes (137): ABCB1, ABL1, ADRB2, AIFM1, APOB, ATF6, ATR, BCL2, BCL6, BIRC5, BMP4, BRAF, BTK, C5, CACNA1C, CCL13, CCL17, CCL2, CD14, CD28, CD44, CDC42, CDC6, CDK4, CDKN1B, CEACAM1, CEBPA, CEBPB, CHMP2B, COL8A2, CTNNB1, CXCR2, CXCR3, CYCS, DENND1A, DRD1, EDN1, EIF4EBP1, ELN, ENPP3, ESR1, ETS1, FGF2, FLT4, FN1, FOXE1, FYN, GAB1, GATA3, GATA4, GJA1, GNA13, GNAI1, GNAI2, GNAQ, HAMP, HIF1A, HMOX1, HRAS, IFNA1, IGF2, IKZF1, IL17A, IL18, IL19, IL6R, IL7R, INS, IRS1, ITGB3, JAK1, JAK2, JAK3, KIR3DS1, KLF4, KRAS, LCK, MAP2K6, MAP2K7, MAPK1, MAPK3, MAPK8, MAPK9, MC3R, MCL1, MDM2, MET, MMP14, MMP3, MMP8, MMP9, MTOR, MYD88, NANOS3, NOS2, NOTCH3, NPPB, P2RY4, PALB2, PDGFD, PIK3CA, PLCG1, PLCG2, PROM1, PTGER3, PTGS2, PTK2B, PTMA, PXN, PYY, RAC1, RBPJ, RORC, SCN1B, SGCB, SH3D19, SLC38A5, SLC44A2, SMO, SNAI1, SRC, SRD5A1, STAT5A, STK11, TAB1, TCF4, TLR4, TNFRSF1B, TNFSF10, TNFSF13B, TP53BP2, TXN, VDR, VEGFD, XDH, ZAP70, ZIC1

Column: 41467_2024_48953_MOESM6_ESM.xlsx-Table_S3-3-Unnamed_64
Genes (129): A2M, ACAT1, ACTG1, AGER, ANG, ANXA1, APOA1, ARHGEF3, BCL2, BCL2L2, BDKRB1, BDNF, BID, BIRC2, BMP2, BRAF, CACNA1B, CARD8, CD14, CD48, CEBPB, CHMP2A, CLCN2, CLDN7, COL2A1, CRB3, CREB1, CRYAB, CSF2RA, CTNNB1, CUL1, CXCR2, CXCR4, DEFB103B, DMP1, DRD2, ELOVL2, EP300, FADS2, FASLG, FGF2, FGFR1, FLT1, FMR1, GLI3, GNA11, GNAI2, GNRH1, GP1BA, GRB2, GSTM1, HBEGF, HDC, HMOX1, HSP90AA1, ICOS, ID2, IGF1R, IKBKG, IKZF3, IL12B, IL13RA1, IL1B, IL2, IL33R, IL6R, IRS1, JAK1, JAK2, JAK3, KITLG, KRAS, LALBA, LCK, LCP2, LEPR, LPAR2, LYN, MALT1, MAOB, MAP2K6, MAP2K7, MAPK1, MAPK3, MAPK8, MATN3, MET, MMP9, MPPED2, MS4A1, MT3, MTOR, MYD88, MYOZ2, NOS1, NOS2, PALB2, PCBP2, PDGFA, PIK3CG, PLAU, PLCG1, PLCG2, PRL, PROM1, PTK2, PTPN11, PTPRQ, PXN, RAC1, RBPJ, RYR1, SIRT1, SIVA1, SKP2, SLC19A2, SMARCD3, SOCS1, SPI1, SRC, STAT5A, TACR1, TGFBR1, TLR10, TLR4, TNFRSF11A, VEGFA, VHL, ZAP70

Column: 41467_2024_48953_MOESM6_ESM.xlsx-Table_S3-3-Unnamed_65
Genes (126): ADM, AIFM1, APOE, ATP2A2, AVPR2, BCL2, BCL3, BIRC3, BRAF, BTK, CASP1, CCL11, CCL2, CCL7, CD1A, CD1D, CDKN1A, CDKN1B, CDKN2C, CEBPB, COL18A1, CRYAB, CSF2RB, CTNNB1, CXCL8, CXCR1, CYCS, DHCR24, ELN, ETS1, FADS1, FGF1, FGFR4, FLT3, FTL, FYN, GAB1, GABBR2, GAPDH, GH1, GJA1, GNA15, GRB2, GSK3B, HIF1A, HLA-G, HMOX2, HRAS, HSPD1, HTR6, ICAM1, ID1, IKBKG, IL10, IL12B, IL15RA, IL1RN, IL2RA, IL6R, INSIG2, IRS1, IRS2, ITK, JAK1, JAK2, LCK, LPAR3, MALT1, MAOA, MAP2K6, MAP2K7, MAP3K14, MAPK1, MAPK3, MAPK8, MAPK9, MBL2, MDM2, MMP1, MMP11, MMP12, MMP2, MMP9, NCOA3, NOP53, NOTCH4, OLR1, P2RY2, PALLD, PIK3R1, PIM1, PLCG1, PLCG2, PLGRKT, POMC, PRL, PTEN, PTGER4, PTGS2, RAC1, RAD50, RAG1, RB1CC1, SGCA, SKP2, SNAI2, SOCS2, SOX4, SOX6, TACR2, TGFBR1, TGFBR2, THBS1, TJP1, TLR2, TLR4, TNFRSF25, TNFRSF6B, TNFSF11, TNIP1, TRAF6, VEGFA, VSNL1, VTN, WASL, ZAP70

Column: 41467_2024_48953_MOESM6_ESM.xlsx-Table_S3-3-Unnamed_66
Genes (117): ADAM17, ANXA2, APOE, ATF4, BCL2L1, BPIFA1, BRAF, C5, CBFB, CCL2, CCL3, CCL5, CD28, CD40, CD40LG, CD63, CDK6, CEBPA, CEBPB, CENPE, CREB1, CRYAA, CRYAB, CSNK1A1, CTSB, CTSD, CXCL8, CXCR2, CXCR4, EDN1, ELK1, F5, FAF1, FGFR4, FLT3, FLT4, GABRA1, GATA4, GNAI1, GNAI2, GRB2, GUCY2C, HIF1A, HRAS, HRK, HTR1A, ID2, IGF1R, IKBKB, IL12B, IL13RA1, IL1B, IL2RA, IL2RB, ITGA8, JAK1, JAK2, JAK3, LAT, LCK, LPL, LRRK2, MAP2K6, MAP2K7, MAP3K14, MAPK1, MAPK3, MAPK8, MAPK9, MEF2C, MLH1, MMP19, MMP2, MMP9, NCOA4, NMU, NOS2, NOTCH3, OCLN, P2RY1, PDGFC, PDK1, PITRM1, PLA2G6, PLAU, PLCG2, PNPLA2, PTCH1, PTEN, PTGES, PTGS2, PTH1R, RBL2, RHBDD2, ROS1, SERPINA1, SLC27A5, SLC4A4, SOS1, SOX2, SRC, SRF, TAB1, TBK1, TGFA, TGFBR1, TGFBR2, TMPRSS3, TNFRSF9, TNFSF10, TNFSF12, TNNI3, VEGFA, VEGFB, VLDLR, VTN, WAS

Column: 41467_2024_48953_MOESM6_ESM.xlsx-Table_S3-3-Unnamed_67
Genes (115): ABCB1, ADRB2, AGER, APOH, BCL2, BCL2L1, BDKRB2, BDNF, BID, CACNA1C, CAV1, CCNB1, CD44, CD79B, CD8A, CDK4, CDK6, CDK8, CDKN2D, CEBPB, CLDN19, COCH, CTLA4, CTNNB1, CX3CL1, CXCR1, CXCR2, CXCR3, CYP11B2, CYP19A1, DIABLO, EDN1, EPB41L5, EZH2, FCGR2A, FYN, GABBR1, GNAI2, GSK3B, HIP1, HRAS, HTRA2, ICAM1, IFNB1, IGF1R, IL12A, IL17A, IL18RAP, IL1RN, IL2RB, IL6, IL6R, ITGB1, JAK2, JUN, KCNN4, KIR3DS1, KLK6, KMT2A, KRAS, LPAR5, LTA, LTBP1, LYZ, MAP2K6, MAP3K14, MAPK1, MAPK3, MAPK7, MAPK8, MAPK9, MDM2, MED13, MET, MMP7, MMP9, MYLK, NCOA1, NFKBIA, NOS2, NOTCH1, NTRK2, OXT, PAX6, PDGFB, PDK3, PLAGL2, PLCB1, PLCG1, PTEN, PVALB, RAD51, RARB, RASGRP2, RHEB, RHOC, ROM1, SIRT1, SLC2A4, SOS1, SPARC, SRC, STAT1, STAT5A, TADA2A, TCF4, TLR2, TNFAIP3, TRAF6, TRB, TTN, TWIST1, TYK2, VEGFA, XDH

Column: 41467_2024_48953_MOESM6_ESM.xlsx-Table_S3-3-Unnamed_68
Genes (117): ACAT2, ACTC1, APOB, AR, BCL2A1, BCL2L1, BECN1, BIRC5, BMI1, BRAF, CALCA, CALR, CCL11, CCL2, CD40, CD40LG, CD79A, CDK2, CDK7, CDKN2A, CEBPA, CTNNB1, CX3CR1, CXCR4, CYP11B1, DMD, DNAJB1, DNMT1, DRD2, DUOX2, EP300, FADS2, FASLG, FCGR2B, FHIT, FLT1, FN1, FYN, GATA1, GNA12, GNAI1, GOLGA2, GRIA2, GSK3B, GSTM1, HMOX1, HRAS, HTR2C, IFNB1, IFNG, IGF1R, IL10, IL18RAP, IL1B, IL2, IL6R, IRS1, JAK1, JAK3, KCNA5, KRAS, LGALS8, MAP2K6, MAP2K7, MAP3K14, MAPK1, MAPK3, MAPK8, MMP13, MMP3, MYLK, NCOA1, NFKBIE, NOTCH2, PADI4, PDGFC, PFKFB3, PGR, PICK1, PIK3CA, PIK3R1, PIN1, PLCG2, POLG, PPP3R1, PRKCQ, PRL, PTEN, PTGS2, PTK2B, RAC1, RAG2, RASGRP1, RB1CC1, RBPJ, REN, RET, RHOA, SHC1, SKP2, SLC2A4, SLC2A5, SP1, SPAM1, SRC, STAT5A, STRADA, TADA2A, TBP, TGM2, TIMP1, TNFRSF11B, TNFRSF1A, TRAF6, USH2A, VDR, VEGFA

Column: 41467_2024_48953_MOESM6_ESM.xlsx-Table_S3-3-Unnamed_69
Genes (109): ABL2, AGER, AMBRA1, APAF1, ATRX, BCL2, BCL2L1, BIRC5, BTK, CCL2, CCR2, CD24, CD40, CDK4, CDK6, CDKN1B, CEBPB, CFTR, CLCA1, CREM, CTNNB1, CXCL8, DAPK1, DRD4, DUSP4, EDN1, EIF4EBP1, EP300, F2RL1, FGFR4, FLT1, FYN, GHR, GJC3, GNA13, GNA14, GNAI2, GNAI3, GPSM1, GRB2, HAVCR2, HDC, HMGB1, HRAS, HSPD1, HTR2A, IBSP, ICAM1, IL11, IL13, IL15, IL2, IL3, IL4, IL6, IL6R, INS, IRS2, ITPR1, JAK1, JAK2, JAK3, JPH2, KAT2B, KLRK1, MAP2K7, MAPK1, MAPK3, MDM2, MERTK, MMP9, NFKBIA, NOS2, PADI1, PATJ, PAX3, PDGFA, PDGFB, PIM1, PLCG1, PPP3CA, PRKCQ, PTGFR, PTGS2, PTK2B, PTN, PTPN22, RASGRP1, REN, SEPTIN4, SFTPB, SHC1, SLC10A4, SNAI2, SOCS3, SP1, SPARC, SPAST, STAT5A, TBK1, TGFA, TLR4, TNFRSF1B, TP53AIP1, TRADD, TTR, VHL, ZEB1, ZFHX3

Column: 41467_2024_48953_MOESM6_ESM.xlsx-Table_S3-3-Unnamed_70
Genes (112): ACE, ACTG2, ADIPOR1, AGER, ATXN2, BCL10, BCL3, BMP7, BMPR1A, BRCA1, BTK, CASP8, CAT, CCR5, CD14, CD36, CD40, CD40LG, CDKN1B, CDKN2B, COL11A1, CPE, CSF2RA, CTNNB1, CXCR6, DUSP1, DUSP2, EDN1, EDNRB, ERBB2, FCGR1A, FGFR3, FLG, FLT4, FOXE3, GIPR, GLI1, GNA15, GNRHR, GRB2, HIF1A, HSP90AA1, HTR4, IL1B, IL2, IL6, IL6R, INCENP, INS, INTU, IRAK3, IRS1, JAK1, JAK2, KAT2A, KAT2B, KLKB1, LMNB1, LPL, LY9, LYN, MAP2K6, MAP2K7, MAP3K14, MAPK1, MAPK3, MAPK8, MAPT, MDM2, MEN1, MLH3, NEDD9, NOS2, NOTCH1, NR3C1, P2RY13, PADI3, PDGFA, PIK3CA, PLCG1, PLCG2, PROM1, PTEN, PTGER4, PTGS1, PTK2B, RAC1, RAG1, RASGRF1, RASGRP1, RHOA, RPGRIP1, SFTPD, SLC8A1, SMURF2, SNAI1, SOCS1, SRC, STAT5A, SYN2, TCF4, TCF7, TGFBR1, TLR3, TLR4, TNFRSF8, TNFSF10, TRPM1, TSPAN8, VCAN, VEGFA, ZDHHC13

Column: 41467_2024_48953_MOESM6_ESM.xlsx-Table_S3-3-Unnamed_71
Genes (103): AATF, ADAM17, AIFM1, AKAP13, ALB, AMH, ATM, BCL2A1, BDNF, BMI1, BMPR1B, CCL11, CCL3, CCL8, CCR5, CCR6, CD40LG, CDK4, CDK5, CDK6, CDKN1C, CTLA4, CTNNB1, CTSK, CXCR1, CXCR4, EDN1, EIF2AK2, EPCAM, ESPL1, FBXO5, FYN, GATA2, GATA4, GJA1, GLI3, GRB2, GRB7, GSK3B, HBEGF, HIF1A, ICOS, IFNG, IGF1R, IKBKB, IL10, IL16, IL27, IL4, IL5, IRS1, JAK1, JAK2, KAT2A, KLK1, MAP2K6, MAP2K7, MAP3K14, MAPK1, MAPK3, MAPK9, MBL2, MCRS1, MDM2, MFRP, MMP15, MMP2, MYO6, NFKBIA, NME1, NTRK2, OXT, PDGFA, PDPK1, PGR, PIK3CG, PLCG1, PNLIP, PPARG, PTGS2, PTN, RAB8A, RAC1, RET, SIX1, SLC22A8, SLC2A1, SOCS1, SOX2, SPARC, STAT5A, TAB2, TGFA, TGFBR2, THBS1, TNFRSF11A, TNFSF11, TPSAB1, TRIM21, UCHL1, VCP, VEGFA, ZDHHC17

Column: 41467_2024_48953_MOESM6_ESM.xlsx-Table_S3-3-Unnamed_72
Genes (102): ACAN, ACE, ADGRE2, ADIPOQ, ADIPOR2, APOA1, ATR, BBC3, BCL2, BMI1, BMPR2, CALD1, CASP9, CCL7, CD36, CD40, CD40LG, CDK4, CFHR5, CLCA4, CRYBA1, CTNNB1, CXCR3, CYLD, EDN3, ELK1, EPHB2, EZH2, FGFR2, GAB2, GLP1R, GNA15, GNAI3, GRB2, GSTM1, ICAM1, IFNG, IKBKB, IL13, IL1B, IL21, IL32, IL6, INS, INSIG1, ITGB1, JAK2, JAK3, KCNN3, KITLG, KLHL7, LPAR2, LPCAT1, LTA, MALT1, MAP2K7, MAP3K14, MAPK1, MAPK8, MAPK9, MBL2, MTOR, MTTP, MUTYH, MYBPC3, NCK1, NCOA4, NEU1, NFKBIA, NOTCH3, NPPA, P2RY14, PAWR, PDE4A, PENK, PIK3CA, PLAU, PLCG1, PLCG2, PLN, PTAFR, PTEN, RAC1, RAC2, RASGRF1, RASGRP1, REL, SMURF1, SOCS3, STAT3, STAT5A, STK11, SYN1, THBS1, THRB, TIMP1, TNFRSF12A, TNFSF12, TRPA1, TSSK6, TXN, VEGFA

Column: 41467_2024_48953_MOESM6_ESM.xlsx-Table_S3-3-Unnamed_73
Genes (92): ABL1, ADAM33, ADAMTS5, ADIPOQ, ADM, ARL2BP, ATR, BAK1, BCL2, CASP8, CAV1, CCL5, CCR5, CD19, CD274, CDK2, CDK4, CRYBA4, CTNNB1, DTX1, EDN3, EDNRA, EP300, ERBB4, FASLG, FGFR2, FOS, GATA1, GATA3, GJD2, GRK5, GSK3B, HBEGF, HDC, HIF1A, HLA-DPB1, HLA-DRB1, HRAS, HSD11B1, IDE, IFNG, IGF1R, IKBKG, IL13, IL27, IL33, IL6, INPP5D, ITPR1, JAK1, JAK3, KCNJ11, KRT19, LPAR3, MAP2K6, MAPK1, MAPK3, MAPK8, MAPK9, MDM2, MMP1, MMP12, NPPB, OPRD1, P2RY11, PDGFA, PDGFC, PHB1, PIK3CA, PLAU, PLCB1, PTPN11, RAB11A, RAC1, RAG2, RASGRP4, RHOC, RPTOR, SGK1, SHH, SLC2A3, SOCS1, SOCS3, SOS1, SRC, STAT1, TAB1, TBK1, TSSK2, VEGFA, VEGFC, WHRN

Column: 41467_2024_48953_MOESM6_ESM.xlsx-Table_S3-3-Unnamed_74
Genes (87): ACHE, ADIPOQ, ADRB1, ALK, ASIC3, ATM, BCL10, BCL2, BMI1, C3, CASP3, CASP9, CDK2, CDK6, CNR2, CRB3, CXCL8, CXCR4, DCC, DVL1, ETV1, FGF1, FN1, FNIP2, GAB1, GNAI1, GNAO1, HMOX1, HSP90AA1, HTRA1, ICAM1, ICOS, IFNGR1, IGF1R, IKBKE, IKBKG, IL18, IL1B, IL1RN, IL33R, IL4, IL6R, ITGAV, JAK1, JAK2, LGR4, MAP2K6, MAPK1, MAPK3, MAPK8, MAPK9, MDM2, MMP1, MMP14, MMP2, MUC5AC, NCK1, NOTCH1, NOTCH3, P2RY12, PDE10A, PDGFB, PDGFD, PDLIM7, PEA15, PGR, PHOX2B, PLCG1, PLG, PPARA, PRL, PTEN, RASGRP1, RPS6KA1, SCIMP, SERPINA4, SIRPA, SLC2A2, SP1, STAT5A, TAC1, TERT, TLR9, TNFAIP3, TNFSF10, TWIST1, TXN
